Paper: PMC9250603
Gene lists read by software from the paper's tables and supplementary files (Rummagene). Names were converted to human gene symbols, whatever the organism studied; row order is not kept.

Column: v1.xml-Table_2-Gene
Genes (12): IRAK3, CIDEA, ISM1, JAM2, DLGAP3, IGDCC3, CXCL5, GLP1R, NXPH1, ESR1, INA, ADCYAP1
